Paper: PMC2849892
Gene lists read by software from the paper's tables and supplementary files (Rummagene). Names were converted to human gene symbols, whatever the organism studied; row order is not kept.

Column: v1.xml-Table_1-Nav_isoform
Genes (7): SCN1A, SCN2A, SCN3A, SCN4A, SCN5A, SCN8A, SCN9A
